Paper: PMC8565374
Gene lists read by software from the paper's tables and supplementary files (Rummagene). Names were converted to human gene symbols, whatever the organism studied; row order is not kept.

Column: Table_1.csv--symbol
Caption: 8C , and chemokine receptors ( Figure 8D ) across most tumor types ( **Supplementary Table 1**)  The immune related genes which shows association with FUCA2  Click here for additional data file
Genes (104): ADORA2A B2M BTLA CCL1 CCL11 CCL13 CCL14 CCL15 CCL16 CCL17 CCL18 CCL19 CCL2 CCL20 CCL21 CCL22 CCL23 CCL24 CCL25 CCL26 CCL27 CCL28 CCL3 CCL4 CCL5 CCL7 CCL8 CCR1 CCR10 CCR2 CCR3 CCR4 CCR5 CCR6 CCR7 CCR8 CCR9 CD160 CD244 CD274 CD96 CSF1R CTLA4 CX3CL1 CX3CR1 CXCL1 CXCL10 CXCL11 CXCL12 CXCL13 CXCL14 CXCL16 CXCL17 CXCL2 CXCL3 CXCL5 CXCL6 CXCL8 CXCL9 CXCR1 CXCR2 CXCR3 CXCR4 CXCR5 CXCR6 HAVCR2 HLA-A HLA-B HLA-C HLA-DMA HLA-DMB HLA-DOA HLA-DOB HLA-DPA1 HLA-DPB1 HLA-DQA1 HLA-DQA2 HLA-DQB1 HLA-DRA HLA-DRB1 HLA-E HLA-F HLA-G IDO1 IL10 IL10RB KDR KIR2DL1 KIR2DL3 LAG3 LGALS9 NECTIN2 PDCD1 PDCD1LG2 TAP1 TAP2 TAPBP TGFB1 TGFBR1 TIGIT VTCN1 XCL1 XCL2 XCR1
